Gene lists read by software from the paper's tables and supplementary files (Rummagene). Names were converted to human gene symbols, whatever the organism studied; row order is not kept.

Genes (94): VHL EFNA3 HACL2 PAM PPP1R15A LDHA SLC2A1 BGN GALK1 CAV1 SLC6A6 SLC2A3 HK2 IGFBP3 SLC25A1 DDIT3 PDGFB SRPX PYGM SDC4 KLF6 TPI1 GAPDH HEXA GPI AKAP12 XPNPEP1 VEGFA PNRC1 DDIT4 GAA ATF3 PGK1 ALDOC PFKL SLC37A4 MAP3K1 ANXA2 TIPARP PDK3 MAFF SDC3 CDKN1A TES TGFB3 FOS HSPA5 TNFAIP3 ZFP36 CDKN1B MIF ALDOA SDC2 HS3ST1 STC1 NDRG1 BCL2 SCARB1 JUN UGP2 DTNA KDELR3 HAS1 MXI1 CASP6 NR3C1 CCN5 IER3 DUSP1 PDK1 AK4 CCN2 IL6 ANKZF1 DCN P4HA1 HDLBP WSB1 PGM2 VLDLR CCN1 NAGK GYS1 PRDX5 MYH9 EFNA1 CCNG2 KDM3A EXT1 NFIL3 ENO1 B3GALT6 TPD52 TPST2
Column: Table_2.xlsx-Table_S1_The_differentially_exp-The_differentially_expressed_hypoxia_genes_between_BLCA_and_normal_tissues
Caption: 55 hypoxia genes were highly expressed in BLCA, while 39 hypoxia genes were down-expressed (**Supplementary Table 2**)  Click here for additional data file

Genes (16): GALK1 VEGFA CCNG2 SRPX HS3ST1 HEXA HDLBP GAPDH CASP6 STC1 SDC4 SLC2A1 ANKZF1 CCN5 AKAP12 SLC2A3
Column: Table_3.xlsx-Table_S2_The_coefficients_of_16-The_coefficients_of_16_optimal_candidate_genes_included_into_the_hypoxia_risk_score_algorithm
Caption: cohort (Figures 1A, B ). The coefficients of these 16 genes were shown in **Supplementary Table 3**  Click here for additional data file

Paper: PMC8415032
